Paper: PMC4636271
Gene lists read by software from the paper's tables and supplementary files (Rummagene). Names were converted to human gene symbols, whatever the organism studied; row order is not kept.

Column: pone.0142253.s009.xlsx-KARSoe-AP-S4_Table_The_amount_of_endogenous_ARS_proteins_in_all_fractions_of_KARSoe-AP; pone.0142253.s007.xlsx-HEK_293T-S2_Table_The_amount_of_endogenous_ARS_proteins_in_all_fractions_of_HEK_293T; pone.0142253.s008.xlsx-KARSoe-S2_Table_The_amount_of_endogenous_ARS_proteins_in_all_fractions_of_KARSoe; pone.0142253.s006.xlsx-Sheet2-S1_Table_Experimentally_optimized_parameters_of_38_surrogate_peptides
Caption: that peptide might have been generated with the higher digestion efficiency (S2, S3 and **S4**)  The amount of endogenous ARS proteins in all fractions of KARSoe-AP.(XLSX)  Click here for additional data file
Genes (20): AARS1 AIMP1 AIMP2 CARS1 DARS1 EEF1E1 EPRS1 FARSA FARSB HARS1 IARS1 KARS1 LARS1 NARS1 RARS1 TARS1 TARS3 VARS1 WARS1 YARS1
